Paper: PMC12713295
Gene lists read by software from the paper's tables and supplementary files (Rummagene). Names were converted to human gene symbols, whatever the organism studied; row order is not kept.

Column: 12864_2025_12404_MOESM2_ESM.xlsx-Table_S5-Unnamed_3
Genes (632): DYDC2, DHRS12, GYS1, ULK4, KLF3, AFG2A, SLC8A3, SEMA5A, ADM5, NLRP13, TRPM4, TACR3, SETD7, SEC14L4, NAALAD2, ADGRL2, VDAC3, FGF14, PIK3IP1, RAB34, GRM8, STXBP4, NDNF, OGDH, IL17RC, BCDIN3D, ALG8, PDE5A, SLC10A1, PPFIA3, EPHB2, PGBD1, TAS2R41, TIMP4, LRP8, MYBPH, LRRC31, DIAPH3, ADAM20, TRPC6, SNAP29, PRDM5, NIPAL3, TENM2, USP38, CSAD, PRRT3, SACM1L, TCAIM, LIN7B, ODF2L, TTC9, RPS11, EFCAB12, MAP2K3, ALPL, SLC13A1, ANKRD17, MON2, WDR19, SPRYD3, YDJC, ALB, DCUN1D4, ADAM21, ZIM3, MAGI1, SLC7A11, MYOM3, CPED1, YKT6, POLG2, BRPF1, CDKN1A, ZNF502, TDP2, PHC3, HP1BP3, FDFT1, RAP1GAP, MIMS1, GALP, CCL17, USP15, SAMD11, TRMT10C, EIF4E, GMNN, CRBN, LMLN, TAS2R42, SCN10A, SPATA18, NOC2L, BNIP5, STATH, GFY, EPHA8, CTNNB1, CDC42, SEC14L3, PLXND1, CCDC82, ZNF660, LIMD1, UTP3, IRF3, ZNF445, HNRNPR, ZNF582, PPM1H, COQ9, SELENOV, PDZRN4, LGMN, IGFBP6, BBX, LUZP1, ZFP36L1, NCMAP, MBD4, ECE1, CHIT1, TAFA2, ESPL1, RRAS, APELA, TEAD2, ADH5, FYTTD1, LRATD2, KASH5, NAPG, TTC27, AURKAIP1, SGCB, IFT122, PIK3C2A, H1-8, LMBR1L, CMTM8, HRH1, GRM5, TET2, YPEL1, C1QB, PTH2, ZYX, SENP7, MRTFB, TRAF4, MVB12B, CCDC112, PPARG, KIF17, NAF1, DEPDC5, SIPA1L1, RSBN1L, EIF4E3, DCK, PDZRN3, MC2R, MUL1, MORF4L1, RET, LARP4, MDFIC2, CNTN1, RAB44, SULT1B1, PISD, FABP2, ZSCAN31, STPG1, LSP1, FCGRT, PERM1, SLITRK6, SYN2, RHO, IL15, SPIRE1, PES1, AGRN, ANKRD50, BID, MTMR14, ISG15, DLG2, OTUD3, GLRA1, FAIM2, COX16, CENPE, USP22, GRSF1, CBLB, TIMM50, E2F3, NLK, KCTD9, USP53, RHEBL1, RNMT, TADA3, TAS2R7, CERS5, IREB2, CATSPERB, CDA, TAS2R60, KIF13A, RASSF3, TTC7B, CD84, SLC6A11, ADAMTS7, HIPK2, TNNT3, KIAA1143, FAM131B, ANKMY2, NXPH1, GBE1, CCL22, ANKRD65, FANCD2, USP29, PGGT1B, RERE, NAPA, KIF15, TMEM60, ZNF541, NDUFC2, PRMT1, ZNF35, SDF2L1, CDCP1, FER, GRIA1, GC, DHRS7B, CNR2, ARHGEF10L, RAPGEF2, IFNL3, POLR2C, PPIL2, KCTD20, PEMT, ITGB7, HYAL4, GPR160, SLC5A1, CAPZB, CDKAL1, SYT1, MAT1A, NDC1, ZFP28, EXOC1, MTFP1, TMEM42, DKKL1, C12orf75, NOSIP, DHH, ACTRT3, RAI1, CSN3, CIDEC, NTF4, FANCD2OS, GXYLT2, NSUN7, DISP3, CPT1C, BZW2, SRSF10, CAMK1, SDF2, OR9Q1, CUTC, SUPT5H, MYNN, TAS2R10, OR9I1, LDLRAD4, CMTM6, MED6, COX15, PTGER3, METAP1, ZNF25, CRELD1, LYPLA2, PHTF2, DGKI, RASD1, FIGNL2, TMEM278, EID2, PKHD1, GCK, CLEC3B, SHQ1, TRNT1, MED9, IFNLR1, SLCO3A1, DLL3, ZNF444, ALDH4A1, CIAPIN1, STK38, C1QC, COX8C, SLC24A4, C3orf80, MORN1, GALNT10, LRRIQ4, IGFBP1, DMRTB1, PTPN12, GMFG, GNRH1, CHL1, DCN, DYDC1, AMBN, ADORA1, DDOST, PXT1, PI4KA, LRRC34, SUSD6, PIWIL4, HELZ2, VWA1, ENAM, EXOSC7, LRRC72, RAMP3, ETV7, UBR7, PATZ1, NCKAP5L, C6orf62, OSBPL3, RNF215, TC2N, SLC17A7, ACSS3, FUCA1, SLC66A1, PRRC2C, ACMSD, CCNL2, BTBD7, VGLL4, C5orf52, EPHA1, IFT25, SLC9B2, HSPA4L, MBOAT1, RCAN3, CRACD, SOX11, PROCA1, SUPT6H, LARS2, TMEM240, STYK1, SOSTDC1, ZNF740, TAS2R1, EPG5, SLC4A4, IL22RA1, SH2D5, YBX3, KCNE4, SCN8A, POLD2, ZNF436, NPC1L1, PRRG2, TM9SF2, AEBP1, ALDH16A1, ZNF501, CAMK2B, RASGRF1, TSEN2, CEP95, GAL3ST1, CNTN4, EMC3, NATD1, AKR7A2, SPARC, HAND1, SF3A1, LIMA1, TENM4, DRG1, PIH1D1, SCAF1, REPS1, MYRIP, NLRP11, JRKL, COX11, SHOC2, CABS1, OR10Q1, WFIKKN2, C11orf97, EIF4ENIF1, SMIM19, BCL2L12, PDCD4, FAM114A2, SLC35E4, GRHL3, NDST3, CTSC, SYNJ2BP, KIF25, TMED4, APCDD1, CD37, TMEM11, ANXA5, TBC1D2B, PINK1, SLC61A1, CNTN6, DOCK5, ATP2B2, CPNE5, NLRP9, PSTPIP2, ZNF787, SOAT2, TAMM41, RCN3, CSGALNACT2, SRRM1, BLTP1, STK24, ABHD18, FOXP1, ZEB2, DEFB135, PRR12, LRFN1, CHORDC1, KPTN, LRRC66, CCM2, ZDHHC3, NUDCD3, TAOK1, TNIP3, XKR8, CAND2, EXOSC9, OGG1, PITHD1, SPAG9, BCL2L13, TOM1L1, ZNF197, SLC20A2, IGFBP3, EXOC1L, DPYD, EIF4G3, ACOT13, DDX5, KDM1A, SRSF5, RARG, TOB1, GON7, ZSCAN12, EIF1B, TMEM229B, ZBTB11, VSTM2A, HIC2, ODAM, SKI, SLC25A31, FLT3LG, COX18, CCDC70, SERPIND1, MYOCD, NKAPL, SEC61G, RPL32, RAB33B, KCNMA1, TES, C1QA, LYSET, PTN, FAM43B, RUVBL2, CSN1S1, DIO1, INTU, YIPF1, CERS6, TAFA4, NEK8, PCDH15, ZNF470, G3BP1, MRPL20, GPX5, CPNE8, JAGN1, ZNF71, GALE, RBM20, ATOX1, CREB3L2, TUBA1B, TMCO4, ARPC4, ENTPD7, TRIM36, ADCY1, DRC9, TMCC1, HRC, FASTKD4, CTSH, CEP135, ZSCAN26, CISD2, CRPPA, IL5RA, RIN3, TCEA3, ARAP2, HTR1D, UBA6, MRTO4, HES4, TAS2R9, TCN2, MFSD8, LHFPL4, SLC6A1, SYT8, SMPDL3B, ID3, RAP2A, MTCL1, FUT4, ZNF667, MC5R, NLRP8, ATG7, JCHAIN, SLC4A8, CLEC2L, TMEM163, IPO11, RPUSD3, PIK3CB, HMGCL, SUCLG2, SMC4, LARP1, CCDC157, KLHL17, CSN2, CHI3L1, GSDME, A1BG, PAF1, AMTN, PNRC2, SAP30L, CNTN3, CX3CL1, PRR14L, GPR27, PROK2, TRPC3, CLYBL, SLC35F5, PRXL2A, CLCA2, RIPOR2, HTR6, SV2B, RASGEF1A, LRCH3, PLEKHN1, ATP2B1, DDX56, MAPK1, ARMH2, TLCD1, BBS7, KCNA7, GNS, CDH13, EYA3, FAM222B, SLC8A2, THRSP, ZNF835, MICAL3, USP48, FAM174B, RNF186, CLINT1, TNNI2, SPAM1, IMPG2, ADH4
